Paper: PMC5517520 (part 58 of 64)
Source: Rummagene, which extracts columns of genes from supplementary tables. Genes are given as human symbols even where the study used another organism, and not in the table's order.

Column: 41598_2017_5960_MOESM3_ESM.xlsx-Supplementary_Table_3-Unnamed_215
Caption: kinase substrates from PhosphoSitePlus6, we generated high, medium and low stringency consensus motifs for **3**  Supplementary Table 3
Genes (721): SOX11, EHBP1, ERVV-2, TH, TMEM131, MACC1, AKAP11, RBP4, POTEF, RBM44, PIK3IP1, INPPL1, ABTB2, EPS15L1, FAF2, IRF4, KCNB2, C2CD4A, TEX44, STOM, CEP68, APC2, XKR7, TJP3, MTG1, FBF1, GRIP1, PPP1R9B, TARBP1, PODN, PRICKLE1, LRRC57, INPP5D, ESRRG, SYNRG, PHACTR2, UFC1, EAPP, RNF111, CD300E, PRDM4, MGAM2, CLCNKB, AFAP1L1, TRPM3, INPP1, SRPX2, MRM2, CELSR2, ZNF408, ADGB, SF3B2, AZI2, DBF4B, TSC22D4, CNTRL, SNAI1, HMCN1, PRORP, TBC1D13, WASF1, BMPR2, BTD, MRO, STK35, RANBP2, RFC3, EFCAB14, MT-ND4, MUC4, HINT1, NBPF11, CXorf49, NUP214, FAM193B, POTEJ, KIAA1614, DOP1A, TBP, DISP2, ZNF541, XKR5, MYO9B, AHNAK2, NBPF4, KIF2C, RLIM, CRLS1, ANPEP, RNF139, GALNT7, NRG2, MAP9, SBNO2, STOML3, RECQL4, MINAR1, MYO15A, OR2T7, CNR1, CENPF, KLHL32, MOS, HKDC1, SETD2, PITPNM2, RAD51B, WNT1, LILRB5, CTSD, ACO2, MYRIP, NSDHL, ERCC3, BUB1, GPR179, DYNC1LI1, TTF2, PDE3A, PTGIS, CCDC61, ASAH2, TTLL7, LOX, GPATCH1, PPFIBP1, LAMB3, TMEM184B, ERLIN2, ADAMTS10, NKTR, FBXO47, NOS3, TOP2B, DDI2, CC2D1B, COL6A6, SASH1, LRRC43, MYOM3, PODXL, PTPN4, SRP54, PRRC1, TIMM23B, SPTB, DHX30, PLEKHG3, ALDH7A1, CYTIP, CHURC1, NRTN, SMOX, ZHX2, AGAP1, ATF6B, KNSTRN, DHX16, RTL1, NLRP1, CLHC1, PHLDB1, ANKRD20A1, AGAP2, REC114, MTF1, SPG11, CACNA1S, NUP153, AKAP12, STARD9, NPHP4, SRCAP, C6orf120, CACNB2, RGPD4, BLTP2, CHD7, UNC79, CCSER2, NSD1, PALMD, HUWE1, CFAP70, RUNX1, PRAG1, NRROS, SMG7, MRNIP, MFAP3, HEY2, DDX60, LRRC19, CYBRD1, ABI3BP, OBSCN, ITGAM, DSG1, RBBP6, USP31, SYNM, MTMR3, KIF7, ABCB6, SYNJ2, COL5A2, SERTAD2, ERN1, LRRFIP2, PTPRF, IPCEF1, CASTOR1, NBPF6, ADGRV1, FPGT-TNNI3K, ANKRD24, GRIA2, ACTR5, MIER1, TENM1, CELSR1, BRD3, UNC13B, PRDX5, FRMPD3, ZNF502, SUPT20HL1, P4HB, NRXN2, FER1L5, RIOK1, SPAG5, CHRND, CCDC74B, JMJD1C, SPEG, KCNK5, POPDC2, PPP2R2C, GPR156, NRBP2, DNAH3, C1orf87, SLC2A12, ANKRD61, UBR5, CCT7, KRR1, SLC7A3, RYR3, PRLHR, TTN, DHX33, FANCM, NPR2, CEP97, PRDM10, CHD3, UEVLD, CHUK, KIF26A, KRT35, MARF1, DERA, PER1, ZBTB25, IFT80, AHRR, RRM2B, PLEC, STT3B, RBM26, ERCC5, ATP1A4, L1CAM, BDH2, SENP7, DBP, LRRC30, TCN1, NUCKS1, TDRD15, MRFAP1, CAVIN2, ACAP1, SMG6, EXTL2, LBHD1, ZBTB21, ATP10B, FBN3, HJURP, ZBBX, ATP11B, RALGPS1, IKBKB, DROSHA, PLEK, MTM1, LRSAM1, ZNF354A, TMEM245, PUDP, MORC2, FBXO46, TRIM36, PDPN, ASNS, CHAMP1, BTNL9, TCOF1, SPINT2, RETSAT, NCOR1, COL5A3, RAPGEFL1, RGPD3, STXBP5L, R3HDM1, NELFE, NR4A1, BMPR1B, SLC4A5, NCEH1, SUPT20H, QSER1, CRYZ, DHX8, CD44, SNW1, PCLO, PBXIP1, GRB7, ZFP36L2, POTEI, TOB2, CD163L1, KRTAP6-1, SP140, PTX3, KMT2A, SEC31B, IRX4, TUT4, AKNA, CCDC186, SH3BP1, PCDH15, WWC3, CDC123, TSPAN11, KRTAP1-5, SF3B1, GSK3A, AFM, NPBWR2, ANKRD26, MYO1E, ABCC9, GABRG1, SYT14, NAA16, EPN3, LPIN3, OR2Z1, TOR1AIP1, F8, PRKDC, CC2D2B, ANGEL2, PARP12, EMILIN3, DOCK3, ANGEL1, CDKN3, RNF212, CSMD3, CHPF, TAF2, MCM10, INF2, ADRA1A, ADAM8, VPS13B, UFL1, AMER2, BBX, ZNF491, CLCNKA, DST, ENTPD2, FLNC, ARHGAP22, RXFP1, CEP250, SPATA7, PLCD4, PIGN, ITGAL, HK3, PCDH17, TICRR, PPRC1, ERVV-1, KIF3B, TBPL2, HINFP, KIAA1549, IQGAP2, RMP64, GFRA4, TUBGCP3, ECHDC1, KDR, SCNN1D, KANK3, SYNGAP1, NPY1R, PRMT2, TNNI3K, ARHGEF5, ZNF646, BNIP5, ATRX, GABPA, ATP8B3, CYP7B1, STARD13, CEP164, ERAP1, GBF1, SLFN14, PLEKHM2, PRG4, FILIP1L, TEX15, NUP188, ITPRIP, ADAMTS13, ATP11C, CCSAP, LRRC53, NFE2L3, FBXO34, MDM2, SDC2, ESYT1, ATP8B2, MBD6, MED12, RYR2, IPO4, TMEM132D, NTN1, SPAG8, ZC2HC1C, HERC1, SERPINC1, CRYL1, IL16, RLF, GTF3C1, EIF4G1, MUC20, DSTYK, STRIP1, FBXO41, ENC1, ZNF516, SDK1, TRIM64C, VIPAS39, SLC17A2, GCNA, AFAP1, DDX11, ZNF799, AGAP3, ACVRL1, RTF1, CLASP2, MTSS1, PDGFA, SNAP91, DGKK, SNPH, DNAH2, NUDT13, EZR, LAMC3, LYZL4, LYST, SYTL1, MSGN1, MDC1, PITHD1, PSD2, ZNF827, CCDC183, ATP2C2, MXRA8, CLEC1A, SLC4A2, AGBL3, SRSF6, SPIN3, GRK1, ZC3HAV1, KDM8, DMD, SULT2A1, DCAF8, UVRAG, KIF23, DNAJC24, ZYG11A, ZMYND8, TBC1D1, EXD2, ZNF443, KANSL3, MTCL1, ZNF44, MRS2, PAH, RDX, HYDIN, KDF1, CENPQ, FAM149A, EP400, SPTBN1, CACNA1B, TMEM156, PEX5, CAMTA2, THBD, KAT6A, NFKB2, SMG5, MINDY4B, PRICKLE3, MACF1, RNF31, GTF2B, SLC32A1, BIVM-ERCC5, CEBPZ, BICRAL, HP1BP3, TENM4, CREM, STOML2, INTS5, GRIA3, ATP8A2, PSD, MYH4, PDZD2, AZU1, ARHGEF35, EHMT1, SCN5A, MYO5B, PDE8B, FBXO43, THY1, LRIT2, OGFRL1, DCAF17, ADAMTS20, ARR3, SYNCRIP, SLC26A9, SUPT20HL2, TRPM6, PRKAA1, DZIP1L, FAM43B, N4BP1, SHROOM2, ROBO4, UBAP1L, TBC1D30, RGPD5, INTS1, ZMYM1, ABCC1, PARD6A, EVPL, R3HDM2, CRAT, ACAN, SFTA2, COG6, SBF1, CREB1, OPHN1, AADACL4, PHRF1, KSR1, IGFLR1, NBEA, ISCU, ZEB2, IREB2, NTRK2, SHKBP1, OR2T27, TREML2, PODXL2, NDUFAB1, SORBS1, SEMA4G, OAS2, MAGEB16, FAT1, PTPRS, HERC2, ACTR2, ADAMTSL5, TENM3, KHDRBS3, ANKH, MERTK, RGPD8, PPBP, ZNF536, HRNR, DRC1, DNAH14, NAA15, EIF4ENIF1, CHURC1-FNTB, MYH7, CCDC110, PALS1, FLG2, DET1, NSRP1, PATJ, SCN1A, SLX4, SPTBN2, MUC16, FRMD4B, DSP, INTS6, NHSL2, RP1, ARHGEF3, CALHM5, DGKD, PREX2, TEX2, PARPBP, SYTL4, AFAP1L2, LRRC15, MLLT1, NGLY1, ADAM21, NCBP3, UMOD, CAMSAP3, LRRC37B, LDLRAP1, TTLL5, FHAD1, HMCN2, HHIPL2, DCHS2, SPTA1, ADAM7, CCDC74A, GPR25, HSP90AA1, SCMH1, CDH8, NFKBIA, INTS4, FBXL14, CELSR3, MSN, GOLGA4, ADAM20, PNISR, NCAPD2, PHLDB2, ELP6, IGSF6, DNHD1, NPR1, GOLGA5, LRRC31, ATP6V1C2, NCAM2, SH3PXD2B, NPRL3, ECH1, HECTD1, STK11IP, COL16A1, KIZ, TNFRSF10D, GIMAP1, PKD1L3, PIGG, ARHGAP31, MICAL3, GARRE1, OLIG1, HTR1F, MYH6, LRP2, ARHGEF28, AUNIP, DSG3, RPAP3, DDX10, SSH3

Column: 41598_2017_5960_MOESM3_ESM.xlsx-Supplementary_Table_3-Unnamed_216
Caption: kinase substrates from PhosphoSitePlus6, we generated high, medium and low stringency consensus motifs for **3**  Supplementary Table 3
Genes (51): LRCH2, PHOSPHO2, CASKIN1, RPTOR, PSG8, JAZF1, REM1, BRD1, STAT3, PDE4DIP, PSG9, PSG4, WDR90, PSG1, TCF7L2, GALNT18, DOCK3, NCDN, GARNL3, ENTREP3, NSUN7, VPS13A, PSG5, CEP63, TCF7L1, LEF1, HDAC7, MRTFB, MGA, NIN, VIT, MYO18B, SMAD4, PSG3, TNS1, VWF, RELL1, PSG7, PTPRR, AK8, UTP20, CPLANE1, PSG6, AJM1, SOS1, FMNL2, TSC2, TTN, FOXO1, MAPKBP1, RUNX1

Column: 41598_2017_5960_MOESM3_ESM.xlsx-Supplementary_Table_3-Unnamed_217
Caption: kinase substrates from PhosphoSitePlus6, we generated high, medium and low stringency consensus motifs for **3**  Supplementary Table 3
Genes (96): NACA, KDM5C, MAPK8, TECPR1, ZNF266, MON2, LHX3, EXOSC8, CLSTN3, IL16, SHTN1, TNRC6B, GLIS1, KANK1, GLRB, AP3B1, KRT8, APC, MAP1B, ARHGEF10L, NME2, KIF26B, HSP90AB1, EVC, CTDP1, CLEC4A, PELO, SNX16, SUCLA2, KSR1, TSC22D2, HNRNPDL, LIFR, ATP7B, VAPB, SENP7, OTUD6A, ZBTB21, PTPRE, ALDOC, ACLY, DDX28, KSR2, SP3, AKAP13, IL18RAP, RUFY4, PTPN12, HEATR6, OLIG3, C14orf93, TBC1D25, CD5, KIR3DS1, HUWE1, MUC3B, SHQ1, SWT1, HSP90B1, VPS13B, KRT5, ADGRA3, HYCC2, CEP68, GPATCH11, CHIA, BAZ2B, AHNAK2, SPANXN2, NACA2, GTSE1, VWA5B2, MTMR10, MPEG1, ZIC1, IP6K3, ASCC3, ARHGEF15, ROCK2, ZRANB2, TTN, TUT4, RANBP2, TRABD2B, CYP1A1, ARPP21, ARK2N, HCFC1, RAPH1, EFCC1, CEP126, KIR3DL1, TRAP1, KIR3DL2, PHF14, NME1

Column: 41598_2017_5960_MOESM3_ESM.xlsx-Supplementary_Table_3-Unnamed_220
Caption: kinase substrates from PhosphoSitePlus6, we generated high, medium and low stringency consensus motifs for **3**  Supplementary Table 3
Genes (15): AKNA, ZNF598, LATS1, ADGRV1, OLIG2, PPP1R12A, TP53, SLC36A1, CASP6, SLC36A3, DDX50, CCDC120, AFAP1, C7orf33, CPAMD8

Column: 41598_2017_5960_MOESM3_ESM.xlsx-Supplementary_Table_3-Unnamed_221
Caption: kinase substrates from PhosphoSitePlus6, we generated high, medium and low stringency consensus motifs for **3**  Supplementary Table 3
Genes (215): TM6SF2, OTUD7B, NRXN2, TMCC2, ENTPD7, MBD5, SLC2A13, MORC4, RBMX, MAMDC4, MUC6, SYBU, SOX30, ODAD1, PDIA6, TMEM101, HOXA9, KCNG2, TDRD12, ABCG8, CDK12, TCF12, SDK1, OVCH2, MEF2A, ZNF205, NFKB2, FRMD4A, ALPK2, RIIAD1, TOX2, MAPK8IP1, MUC22, ZNF81, TARS1, MUC16, LRIT3, SOCS6, ITPR2, EVI5, EIF2AK4, CTNNB1, AGRN, THOP1, CCL25, PSG2, CEP295, PTPRZ1, ANKMY1, SEZ6, OR11H1, SEC14L5, COL17A1, MYCBPAP, ZNF341, GRIA1, ANKRD36C, SMCHD1, AFDN, SCMH1, TMC1, TNN, HNRNPA1, DHX34, SULT4A1, MMRN2, BMPER, GFPT1, MUC19, PNLIPRP3, SENP1, SEC14L1, BCORL1, ZNF423, GAS2L2, CLSTN1, MUC3A, FAM53A, TTC1, KMT2C, CATSPER1, BLOC1S3, PDPK1, FLG, ZNF644, IBTK, CPAMD8, ARMCX2, FAM120A, MON1A, SALL2, GCLC, RSPH3, NPRL3, C7, LILRB3, UBAP2L, TMPRSS13, TRIM43, SEC16A, APEX1, ANKRD2, SF1, GDF9, ADGRE1, ASAH2B, FCGBP, MINDY1, SCARF2, TRIM43B, ARHGAP26, LZTS1, PER3, KRT6A, VIT, KRT6C, C11orf24, CTR9, ATN1, RBMXL1, LRFN5, ADAMTS6, KIF21B, PLEKHG4B, PRRT4, C21orf140, PLAAT5, BRINP3, FPR3, IDS, ENTPD8, SP8, MACF1, GATA3, KRT6B, RPP14, MUC21, TARS3, KLB, KCNC3, OR11H12, DYNC2I1, SOX9, ARHGEF28, INVS, RBMXL3, STRA6, PDSS2, PAK3, PAK2, PAK1, LPA, CFAP68, TSLIG3A, ZNF521, NACC2, PI4K2A, LILRA6, NCOA5, RBPMS2, SPATA2, CUZD1, FBXO38, SBNO1, SLC12A2, CACNB2, CIMIP2B, RPH3AL, MYO18A, MMP13, ITPR1, ZNF433, PHACTR1, OTOG, SLC12A1, HINFP, GLCCI1, TUBGCP3, VPS50, CLSTN2, KLF15, ZNF101, RNF38, PDZD2, INHBE, PLK2, SHF, FBXO30, MYCL, KAT6B, BMAL1, WDPCP, DNAI7, N4BP1, NFS1, EPHA8, HELZ, KRT77, PRPH, PDE4A, LAMP2, IRS2, SYCP3, TUBD1, NOS3, ESPL1, MUC3B, PDGFRA, ASXL2, SLC12A3, SPRY1, SYN1, BRINP2, SUPT20H, HTT

Column: 41598_2017_5960_MOESM3_ESM.xlsx-Supplementary_Table_3-Unnamed_222
Caption: kinase substrates from PhosphoSitePlus6, we generated high, medium and low stringency consensus motifs for **3**  Supplementary Table 3
Genes (634): SH3BP1, CXCL6, NOL4L, BIRC6, COL4A5, FAM90A8, ZBTB7A, COL21A1, PKMYT1, PABIR2, SBSN, FAM90A7, BCL6, AHSG, ARHGAP35, DOCK1, COL4A1, ATG4D, UTP14A, NPAS1, GRID2IP, CELSR1, ZIC5, TMEM131, MED22, HDAC5, CFAP184, SASH1, ZP1, DIDO1, EML1, EN1, ATXN2, DMWD, ARAP3, SALL3, MYO9A, RIMBP3, SMTN, CA7, NBPF26, COL11A2, USP31, NBPF3, ARHGEF40, NBPF1, SHISA5, VAX2, TPRN, NEUROG3, PKDCC, ACHE, NKX6-1, LRRC14, SOX18, IGSF9, SMARCD2, NFKBIZ, SEM1, BARD1, FOXI2, NEURL1B, FYCO1, CACNA2D4, KLHDC3, GPR62, TOX2, TACC2, B3GALT4, MAVS, LCAT, TEAD2, ACAN, KMT2D, ZNF579, FOSL1, KIF2B, CA5B, KMT2A, CCDC88C, PCBP4, MAST3, LHX8, C21orf58, RASGEF1C, SNX21, FOXO3, COL19A1, COL15A1, CAMSAP3, EP400, UTP20, MAGEC1, SNX4, MLLT6, NPIPB7, NPAS4, WIZ, AMOT, PROB1, CNGB1, ZFP36, DAXX, PRRC2A, ZBTB22, PKN3, SMYD4, LAMP1, TRAPPC12, PTPRQ, GABRE, SSTR1, MMP21, CLEC16A, NCOR2, AMOTL2, FOXE3, CHRNA2, VGLL2, RARA, IRAG1, PPFIBP2, SMTNL2, CEP250, WDR33, NAT10, EFS, ACBD3, KIF21A, FERMT1, KRTAP4-16, BAZ2B, RTN2, MAP3K12, ATRN, DEAF1, SEC24D, WWC2, FMNL1, NPIPB9, SLC39A5, PIM2, EPHB6, NAGPA, CGB1, BCL6B, HOXD3, ARHGEF26, NUMBL, RALGPS2, CA2, SHTN1, PDE12, EIF4G3, TOX4, FAM149B1, MED14, WDR26, ARHGAP21, FRMPD3, CUX2, ZNF746, MNT, IQSEC3, SOX6, PPRC1, ZBTB32, RNF167, NEURL1, TBC1D17, ZNF592, SYCP1, SEMA6A, BRSK2, NEK8, FNBP1, MUC5AC, PPP1R37, SCRIB, TRAPPC8, ARHGEF17, RARB, SOX8, OLFML2B, NBPF8, FOXA3, CTU1, PRRC2B, TNNI3K, ZNF687, CARMIL2, VWA5B2, TEX14, HS3ST4, ZNF775, DACT2, USP19, ZC3H4, GMEB2, PER1, SCAF8, RIN1, CHAC1, XIRP2, MYOG, SNTB2, SALL2, RYR1, ZBTB4, ASIC3, NBPF20, MICAL2, HSPH1, THBD, PRRG2, ATOH1, CNPPD1, KANK4, CCDC141, BRD4, MTM1, PPM1J, BLNK, PHACTR3, FAM170B, FLVCR1, C1orf50, TRIM16, SLC39A4, BCL11A, TAF4, TNRC18, FAM90A14, BSN, CMTM7, POU2F1, NBPF10, CTTNBP2NL, SRCAP, PLEKHA7, DYNC1LI1, CENPA, UTF1, INO80E, BRD2, ZGLP1, EPB41L1, CDIP1, CD68, KCNH3, PPFIA4, NPIPB6, HCN3, PALLD, RUSC1, HACD1, ZFHX2, NBPF11, CEBPD, CDK2AP2, SEZ6L2, LAMP2, KCNB2, RELB, FAM90A26, KCNQ4, CARD19, FASTKD4, PHC3, STRC, NCCRP1, TP53I13, SREBF1, GGN, PPP1R18, MAP1B, SLCO4A1, PRR11, CDH5, RNPC3, FOXS1, MUC17, HECTD4, OXR1, AHCTF1, RELL1, AP4M1, GLI2, SYMPK, NCKAP5L, TRNP1, NPDC1, TOGARAM2, DYNC1LI2, COL9A1, EML3, NPIPB15, MUC16, API5, CAMTA2, TBC1D4, PPP2R5E, B4GALNT4, SPATA31E1, PXK, COL27A1, INPP5J, NPIPB8, CXXC1, SOX1, URB1, PPP1R12A, PRR22, ZC3H13, PCDHA13, SETD1B, CSF3R, PUF60, HPSE, EIF4G1, ARHGEF15, ZNF574, WDR90, IRS2, PEX11B, RSPH4A, SPHK2, RIPOR1, COL18A1, CCDC142, IGSF9B, SMARCC1, SLC6A17, UBE4B, RIMBP3C, TMEM201, TMEM245, OTUD7A, XPO6, ZFHX3, MUC12, CARM1, BICC1, AMPH, DMRTA2, KCNH4, ROBO3, POLR2A, ENTREP2, ACVR2A, TSPOAP1, MATCAP1, MUC6, MYPOP, UPK3B, PHF21B, ZFHX4, MSANTD2, GPHN, LRP2, RUSC2, FAM90A9, CNTROB, TMEM132D, NHSL3, MAST2, GBF1, RARG, WIPF2, DGKK, DRD4, FOXL1, CGB3, SHISA7, WWC3, TMEM74, HCFC1, TADA2B, C20orf141, TBX18, TANC2, PDXDC1, AJUBA, BCL9, EPN2, PHETA2, WIPF1, KMT2B, TCF23, MARCO, PRKD2, FAM90A1, USP24, ZIC1, PPP4R3A, GFRA3, NR4A3, VWCE, CGB2, HR, VSIR, TBC1D10B, TMC2, SZT2, CLMN, UBAP1L, NDEL1, ZNF385A, FPGT-TNNI3K, ARHGAP44, CD5, NFRKB, ENPEP, NFATC3, COL16A1, TEF, JMY, DCLK1, ZNF526, NINJ1, SPATC1, SCAF1, MUC19, STAC2, RFLNA, EPHB3, EVI5L, PPARGC1B, NRG3, CCDC187, COL12A1, TBX15, C6orf136, RIMS1, TMEM259, FARP2, CD19, GLIS2, VCPIP1, PRDM2, CCDC154, KIF26B, TNKS, TNIP1, WDR62, KRABD3, ELK1, NBPF15, MBD1, TRIM24, PLXNB3, SLC12A7, ADGRB2, IRF1, LHX1, COL7A1, CCSER1, BICD2, PRDM14, BIN2, STARD8, PRCC, CDK12, WNK4, SAMD4A, CCL27, LMNB1, MBL2, ZZEF1, NBPF14, PDE4A, PRB2, HSPB1, MUC3B, PHC1, ICE1, MYRF, USP43, CDX1, DUSP8, RNF215, TACC3, MADCAM1, C6orf132, MROH1, GGT5, CA5A, BLTP1, CDCA4, CENPV, ZNF831, ANKRD33B, CGB7, KSR2, ATF5, ELK3, TET2, NIBAN1, LRP6, CACNA1H, PACSIN3, DGKZ, ZBTB2, COP1, PPP1R13B, KIAA1549L, HUWE1, RIPK3, COL4A3, USP36, MYO15A, ZNF865, ARID1B, WEE1, ATOH8, PPFIA3, GP1BA, PRR36, LTBP4, PPP2R5B, CLSTN1, LRRC14B, CCDC102A, PFAS, RNPS1, ZMYND15, TEPSIN, CUX1, ESS2, BTBD1, STXBP5, PODXL2, SLC39A1, TGFBR3L, GPR18, FAM90A10, PNPLA1, ZBTB45, WIPF3, MAP2K4, SLC2A4RG, MRTFA, ING1, FOXD1, ZNF524, UNKL, BEGAIN, RFX7, SYBU, PRR19, GOLGA3, CEBPA, RASGRP3, SP8, RIMBP3B, ZBTB7B, TSPYL2, EDEM1, LRRC26, DYRK1B, EPAS1, C1orf159, CHD6, BCL2L12, ZCWPW2, P3H3, PROSER3, MPRIP, WNT6, SYNPO2L, NBPF19, TTBK1, BAG4, GAS2, ACR, SHANK1, SYT16, MDC1, KIAA1549, CSPG5, TNS1, MSANTD1, PODXL, FAM90A23, TLK1, C1orf35, WNK1, ATOSB, FHOD1, ATXN7L2, PRR30, SEC16B, CBLL1, PATJ, NCR3LG1, GARRE1, COL3A1, CASKIN2, SCARF2, BCL3, KDM4B, MUC5B, BRAF, KIAA0319, COL11A1, PRMT2IP, PTPRZ1, ANKS6, PPP2R3B, CHRNA10, KDM2B, TP53BP1, ZNF358, NCOA5, SIGLEC12, FCN3, MUC2, RTN4, ARHGEF11, NELFA, CLCA4, CRYBG3, ITPKB, METTL22, EGR4, KLF2, MAP2, PCDH15, SSC5D, ZC3H18, INSM2, SMPD3, USP1, BCLAF1

Column: 41598_2017_5960_MOESM3_ESM.xlsx-Supplementary_Table_3-Unnamed_223
Caption: kinase substrates from PhosphoSitePlus6, we generated high, medium and low stringency consensus motifs for **3**  Supplementary Table 3
Genes (47): TASOR2, TMEM74, SATB2, SACS, PCARE, MUC17, ERBB2, DACT3, KCNH2, SOX8, ZC3H4, SPECC1L, PPP1R1B, MYF5, TNKS, MAST2, E2F1, SNCAIP, ATXN7L2, STK36, MAST4, CNTROB, PCLO, F13B, FOXB1, TBC1D4, TRIM16, HERC1, SYMPK, PRPH, UBE4B, UBR2, MAP3K2, PLEKHM2, ASAP3, CPLANE1, PRRG2, TOGARAM2, MSH4, PRG4, KMT2A, GYS1, TRPS1, USP31, BSN, ICE1, ZC3H3

Column: 41598_2017_5960_MOESM3_ESM.xlsx-Supplementary_Table_3-Unnamed_224
Caption: kinase substrates from PhosphoSitePlus6, we generated high, medium and low stringency consensus motifs for **3**  Supplementary Table 3
Genes (93): NFRKB, POU2F2, ADAMTSL1, STMN1, IGSF9, DCLK2, USP6, CCSER1, SNCAIP, TMEM201, FRS2, NEURL1B, NBEAL2, PXK, CORO7, CXXC1, NIBAN2, TCF3, AGFG1, WWC3, BTNL3, RELL1, HCN4, BSN, TNF, PCARE, DUSP7, ARHGAP6, DOCK1, WAC, MRTFA, USP32, NXPE2, SPEN, EPS8L3, CHAF1A, KLHL1, ATXN7, ANK2, FAM114A1, GTF2IRD1, PRB2, KMT2A, PRDM2, CPAP, MED13, PROSER3, STK36, C12orf60, TOPORS, MYO1G, HIVEP2, DDIT4, SKIDA1, TNKS, TICAM1, ABL2, WWC2, BRSK1, PRPF18, TRPC1, RARA, SRRM2, CAMTA1, MAP2, RFX4, SORCS2, MIIP, CARMIL3, PRP4K, ARID4B, CACNA1I, RLIM, CRTC3, HOXA11, BIN2, ELN, SH2B3, TAF3, SNPH, RBM20, KCTD1, TSC2, PSRC1, MUC17, PAX8, ZAN, NTSR2, VSIR, SQSTM1, PRKD1, PHF21B, PRB1

Column: 41598_2017_5960_MOESM3_ESM.xlsx-Supplementary_Table_3-Unnamed_225
Caption: kinase substrates from PhosphoSitePlus6, we generated high, medium and low stringency consensus motifs for **3**  Supplementary Table 3
Genes (1086): ZNF526, ASXL2, PDS5B, TBC1D25, ZFPM1, DCDC2C, CD46, MORC2, PRICKLE3, CCDC74B, CTNNB1, SLC24A1, TEX13A, ATXN2, FER1L5, SMARCC2, PRR23D1, SYNPO2L, PPP1R10, XIRP1, ZNF106, TRPC1, OVGP1, PPFIA3, ZEB1, RSAD2, GTF3A, LPCAT4, GLCCI1, PPP1R12A, UBE4B, CASS4, POU2AF2, CBX2, GLIS1, ARNT2, MAST3, DRC8, GOLGB1, EGR1, FOXF2, CENPA, ANK2, CRTC2, HEG1, TRIM16, PRR5-ARHGAP8, ZNF628, AKT1S1, INF2, SSC5D, SLC35G3, CORO7, USP31, MAP1A, TMEM245, MYO9A, NFATC4, KANK2, TMEM132E, DENND2A, MUC19, ITPKB, EPB41L4B, PWWP2B, SMTN, FYCO1, ZNF205, SEBOX, PROX1, SOX30, MUC6, PGAP6, DBX1, CENPL, SBNO2, KIAA1549L, CEP164, NOL4L, FOXN1, KRABD3, SEC24B, KMT2D, ADAMTS4, DIP2C, NSD1, RGL3, BSN, GRIN2A, PRRG2, CCDC88C, KIT, RERE, KIZ, DNAJB12, NSFL1C, WDFY4, SYNRG, WIPF1, GABRA6, MAGEA8, TANC1, AXL, GPR162, BORA, GGA2, CELSR3, FZD4, BMPR2, IER5L, CACNA1E, CNOT12, IRF2BPL, SLC35G4, HOXA3, DXO, AHDC1, BCL9L, TWIST1, TBC1D17, SULF1, PRR12, ATG9B, TANC2, SPON2, RING1, MUC16, SGPP1, ADGRB2, PLPP6, AHCTF1, RCSD1, MAP2, ASCL2, KAT2A, TWIST2, NPAS1, USP54, TNXB, RNF17, TNKS, KDM2B, GATA4, PHC2, SRRM2, ZNF469, ATPAF1, TAB1, CCDC74A, FAM114A1, MAST1, HOXB2, RGL2, MYCBP2, TMEM209, NFIC, HASPIN, TMEM255B, LRRC7, INPP5D, ICE1, PERM1, PDHX, PKD1, TRPV4, ZMYND15, MKI67, FAM168A, CREBBP, PRKAA1, GAS2L2, CENPV, PIWIL3, PDZD4, LEMD3, MICAL3, EP300, RAPH1, GNG8, POGZ, OTUD6A, PML, ARHGEF1, ANKHD1-EIF4EBP3, CSNK1E, TXLNB, INTS10, DRD4, ZSCAN18, MAP3K13, STX7, GATAD1, PPP1R13B, PKP4, CEACAM5, CASKIN2, ATXN1, WWTR1, MAPT, ROBO3, CIPC, FKBP15, C2CD5, FUT3, NYAP2, CHD8, CREB3L2, ADRM1, NPHP4, OXR1, MSS51, TRIP12, EIF4G3, RUNX1T1, USP33, SCRIB, C6orf132, TUT4, ARID3C, DSCAM, SAMD1, RPA4, KMT2E, HRH1, BNIP5, USP25, RUBCN, FGD1, RFX4, NOTCH1, CEBPA, TEAD2, PCLO, ZSWIM5, NCOA5, CGB2, CGB7, MLXIP, MTCL1, TEPSIN, COL24A1, ACO2, CCNJL, TCF3, SIRPG, CREBZF, TRMT1, MSI1, MAP7D3, KIAA1671, ATOH8, NPIPB15, LRP6, PCARE, KIAA1217, PARP1, NHSL1, IL4R, RBL2, FAM47B, RBM33, FOXQ1, SMTNL2, NOP2, ARID4B, SALL3, EPRS1, CRTC1, VPS13B, PALLD, NHSL3, LMOD2, NIT1, CGB1, RGS6, WHRN, HTT, PATL1, GLIS2, FBXO10, PCSK1, MYBBP1A, ARMC5, MAN2C1, SHANK2, LPIN3, BTBD1, NUMBL, ATF2, NPAT, MICALL2, OGFR, PLCG2, KIAA1614, LPA, TSGA10IP, NES, GBF1, MLLT10, MAP3K6, ZC3H4, ATAD2, SEC31A, IL22RA1, BCLAF1, CARMIL2, PDLIM7, CTDSPL, DICER1, KCNQ3, CD248, ATOSB, PPP1R15A, PAK4, CHD7, WIPF3, IRS4, PPP2R5B, ARID2, AMPD3, NPIPB7, ADRB1, MAP1S, LIPE, IGSF10, PRR33, ZNF592, ADAMTS19, FHDC1, TNS3, FAM117A, BIRC6, PSRC1, GRIN2C, PHLDB1, ACD, OR1I1, HOXD8, MUC12, PRDM16, FAM161B, MAST4, RELL1, ZMYM3, SP8, STK36, CDIP1, KIF26A, PIK3C2G, SLC4A3, KIF5B, PCDH9, PXK, BRPF1, GRIN2D, HTR5A, CSPG4, ETV4, TMPRSS9, SLC35G6, ALPK2, HHIPL1, TNK2, SEC16A, ZHX2, PAK1, EXTL3, POU2F1, PARD3, MGLL, SPATC1, SYN3, ICAM1, PPP4R3B, SLC7A4, SRCAP, ZNF783, ZBTB32, DDI2, MRTFA, DAGLA, NRG1, BCL3, CCND3, ZBTB49, ZYX, HERC1, SPHKAP, TSC22D2, LYPD8, RAD18, BAZ2B, ZNF831, NECTIN2, NPIPB9, SYMPK, ZNF532, OTX1, BIN2, DNAH14, SCAP, SYN1, PHF12, KIF26B, CELSR1, DLG2, NPIPB8, SHPK, SETD5, SYNPO2, RARS1, UPK3B, POM121C, CCNI2, NEDD4L, DDIT4, JMY, ZNF703, EPOP, MIDN, ZBTB16, ATXN7L1, TMEM94, DOP1B, RTN1, CHRNA2, CASKIN1, TSC2, C2CD2L, BAG4, THSD1, TACC2, LRRC63, ZC3H11A, NYAP1, EVI5, ANKRD11, KIR2DL5B, BUD13, TAB3, NIPBL, NPIPB6, GAREM2, SOBP, SETD1B, INSYN2B, APEH, CCNK, SIM2, CDC42EP1, UNC80, ADNP2, PDZD2, GPHN, TMEM200C, SMG7, CARF, TAF1, NEK9, PCDH15, TRABD2B, JPH3, FDFT1, TMIGD1, UBE3B, BRSK2, MYOM3, SP4, ARHGEF40, MCPH1, HCN4, TERB1, DISP2, SOS2, SYDE2, MYO18A, ADAM29, RGS7BP, STAC, ELK1, PHF2, NFATC3, FOXC1, ANGPTL1, COL18A1, CDCA3, REXO1, ZBTB4, TUT1, ROBO4, CBLC, ZNF142, ANXA11, PDPR, C8orf58, KLF13, FCGBP, TDRD6, SIPA1L3, MON1B, KIAA1549, HMGXB3, MAFA, CNKSR1, CRK, PRDM2, BNC1, AGAP2, SIGLEC1, SNAP91, SZT2, DNAAF3, FAM149B1, LRP2, SETD2, MUC17, KDM5A, SH3BP5, ANO8, SH2D6, CUX2, ZNF503, FSAF1, SNAPC4, ALX4, MSH4, PTPN23, C10orf71, CNTN6, ASH1L, BTBD9, RP1L1, CLCA4, SCAF1, P2RY2, WASL, SULF2, CFAP47, TCF23, KMT2C, BCAS1, FHIP1B, PPP2R3A, CEACAM19, BLTP3B, ARID3A, TNRC18, STAT4, KANK4, SERPINA10, SHANK1, ZFPM2, KMT2A, SULT2B1, SETDB1, ESPNL, ZIC5, SLC34A1, EIF4G1, RTL9, CCDC177, SOX3, ELN, ENPP3, MED12L, MYO16, TNIK, TEF, ARHGEF17, GON4L, JUND, ROS1, MEF2D, DACH2, PPP1R11, MAP3K1, LTB4R, TMEM145, WNK2, MNMIP1, DRGX, THPO, NFATC2, TAS1R1, SLC6A7, BTBD7, LETM2, MAP3K10, SSTR1, ZNF319, TBC1D1, HEYL, TOX3, EEF2K, TJAP1, DOCK1, NTSR2, EPHA5, TRPM6, MMP3, DUS3L, KL, BCAS3, ARHGEF18, LDB3, DAB2, HTRA2, SLC35F1, SHROOM3, LNX1, NGLY1, PYHIN1, MUC2, DEPDC5, FAM221B, ARHGAP45, PLEKHA7, HECTD4, ITPR1, NUAK1, NCOA1, PPP1R37, MDC1, KDM6B, UNKL, RELL2, ATXN2L, SHARPIN, PDCD6IP, PAX8, CASZ1, CTCF, EML3, CEP295, GATA3, NBPF11, ATF7IP, TMEM131, CCDC18, SCAF4, BTAF1, ZNF511, GAS2L1, ATXN7, EFS, MED13L, ZFHX2, USP32, KANSL3, RANBP10, SMARCC1, VCAN, MEX3C, STRADA, MTUS2, NCAPH, OSBPL9, GARNL3, HUNK, TMEM139, CIC, KCTD18, ARAF, PCBP4, OSM, PCED1B, RNPS1, BCL2L2, SRRM1, ARHGEF15, TEX14, DUSP7, C19orf44, RALGPS2, ZFHX3, SGIP1, BGN, MMP25, ARHGEF10, FIGN, SLC49A3, MAFB, PELP1, MSC, RYR1, CHD5, NCCRP1, ZZEF1, LPO, CCSER1, GAPVD1, PRTG, NXF1, ANKRD17, WDR6, CDK12, ZNF507, AGBL5, FRMPD1, EPAS1, BLTP3A, NSG1, SREBF1, HOMEZ, MUC5B, NKX2-4, DGKZ, MCM2, MMP15, WDR38, ARPC4-TTLL3, DCLK2, ARHGAP8, SEMA4D, MNT, ZFYVE26, TNFRSF1B, PABIR1, DDHD2, EPB41, CFAP70, KLHL1, AMOT, NPAP1, PATJ, EXD3, ERBB2, HRH2, APBB2, EMSY, LCA5, XIRP2, RALGAPB, TEX2, SPEG, CAMKK2, RARA, FNDC1, ZNF83, MVB12B, INO80, EPN1, BCL2L12, ADGRG4, AMOTL1, CABIN1, MYPOP, RARB, EPS8, FXYD4, TMEM150B, POU4F2, TNFRSF19, SYBU, PLEKHA3, KLF6, KCNH8, SASH1, GLI2, FUBP3, PCF11, ZFHX4, XPO4, KLF16, TMUB1, MUC3A, OTUD4, ZC3H18, LIMK1, PRR23D2, PER3, MATCAP1, RNF149, FBF1, SH3TC1, SPEF2, CACTIN, ENAH, HAVCR1, ARHGAP17, NID2, TAF6, PDLIM5, EIF4B, SNAI1, NFIA, TEX13C, MGAM2, PLEKHM2, SGK1, SETD1A, SLC35G5, IGDCC4, ZNF692, NUMB, ARHGAP44, RLIM, PHOX2A, TBX2, ZNF704, SYN2, ASAP3, PHF23, MUC7, PTPN3, BEAN1, RGS12, CCDC102A, ZNF341, TNKS2, MDN1, DIXDC1, LRTM3, IRS1, SERPINA2, SH2B3, CIROZ, URI1, OTOP2, GATA6, SP2, CHD4, DLG1, BAZ2A, RNF135, SIK3, CAMTA2, SSH2, FXYD3, RNF157, HECTD2, PDZRN3, NUP214, KMT2B, EIF2A, RAI14, APC2, STK10, CD34, DND1, CUX1, ATP9B, POM121, HNRNPLL, CAMSAP3, SH3BP1, VASN, CMYA5, HES1, MICAL2, CHAF1B, MAP1B, RNF225, KCNJ14, WASHC1, KIAA1210, GLYR1, TROAP, RBM20, NCOA6, COL27A1, ZFC3H1, PDCD1, STAC2, MCRS1, OCLN, CES2, OBI1, GAS2, KSR2, ZAN, OTOP1, CIMAP1A, GPR119, CGNL1, TMPRSS13, POLR2A, KCNC3, ARHGAP33, POM121L2, MEGF9, SPACA7, PLXND1, TRIM35, HOXB3, EMILIN3, RARG, UBL7, KIF18A, LPIN1, IL21R, RADIL, CNTN3, MCM4, LRRK1, NAV3, DGKG, SPDYC, DOK2, ARHGAP5, STON1, UBN1, COL6A3, MEF2A, NPDC1, MAML2, RAB3IP, DCAF5, SLX4, RIMBP3B, PWWP2A, UBE3C, CROCC, SPECC1, CGB3, SMARCAD1, AFDN, SFMBT1, TCTN1, TOX4, GNG3, PLXNB1, STAT2, SHANK3, APC, KIR2DL5A, TFEB, ITGA2B, HPS3, PAX2, PRPF3, TNS2, CD68, EIF5, TAF1L, RIMBP3C, TSHZ1, DPF2, TOX2, CGREF1, NELFA, ANKHD1, RPRD2, REPS2, PLCB3, PODXL, TRIM41, SNCAIP, TMEM255A, PRKCG, SNTA1, RIPOR1, POMZP3, ARHGEF5, LTBP3, TENT4B, ATXN7L2, TNFRSF21, ASIC3, TENT4A, HEATR5A, ACR, FUT5, PPP1R26, MUC3B, PRRC2B, DHTKD1, CILK1, CHTF18, EPN3, PRSS41, NR4A3, EDC4, LAMP1, TLE2, MTM1, IGF2BP3, FAT3, HS3ST4, CD320, ATF6B, PER1, TTC31, PLEKHA6, EIF4ENIF1, SIDT1, ATF5, MUC5AC, KIF2A, TP53BP1, COP1, GABRQ, SON, GAB3, C19orf47, PIKFYVE, LBR, GPR152, PRR36, PLEKHH3, ZNF536, DOCK2, DIDO1, RIMBP3, NUB1, SLC6A17, KCTD2, E2F7, YEATS2, CDX4, NR4A1, PNCK, MTF1, NCKAP5L, POU2F2, ABI3BP, AMBRA1, YLPM1, SOX9, DCLK1, DCAF6, ARID1A, PRRC2A, ZMIZ2, NUP153, GPRIN3, SETBP1, CASC3, ERP44, EP400, KDM5C, ZNF581, CNGB1, MRC2, KLRG2, EGR4, HDAC7, DLG4, OTOG, CACNA1I, FNBP4, HNRNPUL1, NELFE, PKD1L1, BCL2L13, SUDS3, CTTNBP2NL, GATA2, GRIA4, AKAP8L, DLX3, FGD6, OTUD7A, GAS2L3, SELENON, CC2D2A, TTBK1, PRDM6, PPP6R1, KLF4, CC2D1A, HEPACAM, QRICH1, ADGB, TTN, FEZF1, MAP7D1, PHC1, CDAN1, EPM2A, GTSE1, DGKK, PRR30, WNK3, ZNF276, EXPH5, EFCAB6, NRBP1, SLC7A10, PRKAG2, SEZ6L2, TNRC6A, INSM2, RASGEF1C, FIGNL2, AIFM1

Column: 41598_2017_5960_MOESM3_ESM.xlsx-Supplementary_Table_3-Unnamed_226
Caption: kinase substrates from PhosphoSitePlus6, we generated high, medium and low stringency consensus motifs for **3**  Supplementary Table 3
Genes (71): TMEM201, CHRND, NPAS3, PARP12, MAST2, ARL6IP4, TSGA10, SRSF4, ENTREP3, SPAG1, MAST4, SREK1, RSRP1, PBRM1, NDRG2, SRRM2, TRIP12, SRSF2, MAST3, FYCO1, RPS6, RANBP6, KCNN2, PTGDR2, SCAF1, FBXO43, SRRM1, MUC5AC, KIAA1671, CCNB3, CACNG8, CLK2, LBR, SPATA18, CACNG4, TMC2, SRSF8, NKTR, GSK3B, SRRM3, ZC3H18, GLI3, NDRG4, HERC1, CARMIL1, HAPSTR1, PRDM2, ARHGEF12, ACIN1, NKAPL, SPECC1L, TTN, GLI2, SRRM4, CHD9, PNN, OFD1, ABLIM1, BCLAF1, THRAP3, REV3L, CHERP, NPAS4, RNPS1, CCDC9, SCAF4, EP400, USP31, MAST1, CLASRP, RBM15B

Column: 41598_2017_5960_MOESM3_ESM.xlsx-Supplementary_Table_3-Unnamed_227
Caption: kinase substrates from PhosphoSitePlus6, we generated high, medium and low stringency consensus motifs for **3**  Supplementary Table 3
Genes (36): HSPB1, RICTOR, CUL7, FITM2, NHSL3, EEF2K, CASKIN2, CLASRP, PPARGC1B, TTLL5, GSK3B, RSRC1, CCNB3, SRGAP1, LMNB2, KANK2, THRAP3, MED26, KRT18, NKAPL, MTHFD1, TMEM70, CUL9, CACNA1H, RPS6, MMP14, TACC2, CYP4F8, TMEM200C, MARF1, ATOH1, SRRM2, TRIOBP, ADGRF3, PNN, TMPRSS13

Column: 41598_2017_5960_MOESM3_ESM.xlsx-Supplementary_Table_3-Unnamed_228
Caption: kinase substrates from PhosphoSitePlus6, we generated high, medium and low stringency consensus motifs for **3**  Supplementary Table 3
Genes (52): SPECC1L, NYAP2, DGKK, SLAMF6, ACIN1, MAP3K10, NFATC4, CELSR1, PNISR, FBRSL1, GRHL2, INO80, RNPS1, ZC3H18, TMEM40, RBM15B, HTATSF1, SPOCD1, SRRM1, LYSMD2, CLASRP, PER1, ANKRD63, HMX2, ATF6B, H2AB1, ROBO4, NPAS3, REM1, MTUS1, EVL, CACNA1G, PNN, RAI1, PROM2, SUN2, RBM15, BRD8, CASKIN2, ADGRF3, SMARCAD1, H2AB2, PPM1H, WNK2, SRRM2, CHD9, PLEC, NKX1-1, CASR, WDR81, ZFC3H1, PRKCD

Column: 41598_2017_5960_MOESM3_ESM.xlsx-Supplementary_Table_3-Unnamed_229
Caption: kinase substrates from PhosphoSitePlus6, we generated high, medium and low stringency consensus motifs for **3**  Supplementary Table 3
Genes (166): SLC38A10, SAMD14, TCF12, CASR, PCDHGB4, FLVCR1, RASL11B, DMRTB1, BSN, TSSK1B, FKBP6, SH2D5, RNF225, DPP10, MGA, ZFP91, ANKRD34A, MKI67, SENP7, DIDO1, NAA16, EMD, PAK4, INTS2, GPR162, TRPC1, MYBL2, FOXD1, MYL11, MSS51, PCDHGB5, KIAA1217, NFIC, SRRM2, ATRN, WDR87, PGR, DNAH11, TICAM1, RIPOR1, ARID1A, TESK1, PJA1, HNF4A, ABCA7, AGRN, RBM15B, MAP1A, FAM186A, CCDC39, HID1, PRR14, CHAMP1, ASH1L, PHC3, LHX2, S1PR5, ELL2, SETD1B, SLX4IP, IGDCC4, PCDHGB6, MYO9B, AREL1, NPDC1, USP2, PTGDR2, CRACD, DHRS11, PPP1R16A, RGS22, WFIKKN1, CACNA1G, RNF157, JPH4, BAIAP2L2, POLE, NELFA, EIF4H, SLA2, TCF4, SPRY4, TMEM200C, SLC5A5, SH3RF2, RTL3, ASB10, CDC42BPG, EHMT1, GOLGA7B, TBX15, PCED1B, IQSEC1, JAG1, KMT2D, CNNM1, TGFB1I1, LRRK1, PAK2, PTPN13, NCAN, IER2, ALOX12, RECK, CCSER2, NEK10, CNTLN, SHANK1, LRRC61, METTL14, MTX1, FBXO11, KIAA2013, IGFBP7, NTN3, MTCL2, MLXIPL, ZSCAN5A, SOWAHB, NUB1, PCDH7, OR56B4, GPR32, ZMAT5, DELE1, SPATA12, MUC20, PAK3, MAST2, GPR153, ENDOD1, DDX23, SRRM1, KCNK4, DACT3, GP6, PDLIM2, NFIA, PCDHGC5, SRSF11, PRR30, ADGRA3, IFRD2, ARHGEF17, PHF21B, ANKS6, LUZP1, ZC3H18, ARID1B, EPB41L1, TAOK1, PPP1R15A, CEP89, IL17RA, PCLO, TCF3, TTLL11, GDF7, EEF2K, TFB2M, E2F4, CLASRP, ARHGAP32, ABCA2, SHF, NOTCH4

Column: 41598_2017_5960_MOESM3_ESM.xlsx-Supplementary_Table_3-Unnamed_230
Caption: kinase substrates from PhosphoSitePlus6, we generated high, medium and low stringency consensus motifs for **3**  Supplementary Table 3
Genes (163): ST3GAL1, ANKMY1, PPP1R26, BOD1L1, TTN, MYC, RSRC1, WBP11, SCN8A, MSL1, CALD1, FHOD1, PODXL, MAPKBP1, ZNF609, LRTM3, NOLC1, SEMA5A, CAND1, MCM3AP, NUP62, KIF26A, SBNO2, RNF169, LY75, ST18, RANBP3L, UTP18, KCTD21, MAST4, CDC20, CCDC88C, NLRP10, CD180, AKAP10, ZC3H12C, SRRM1, TRABD2B, NAA30, REST, FAM186A, ZSWIM8, CDC42BPB, TCF20, PITPNM2, SRCIN1, KATNIP, CIDEC, DLGAP2, ALPK3, CCDC27, CSMD3, CSF3, MANSC1, TSC2, HPS5, NOC2L, MSL3, ITGB3, PDE1A, MIA2, RPAP1, SCMH1, FGF1, TICRR, ATP8B3, AXL, TP53BP1, RUBCN, DBX2, THOC2, SLC12A2, FOXK1, MARK1, MUC16, DIP2C, DPYS, C2CD4C, RIN2, SGO2, CEP128, GCNA, ACSM2A, FAM217A, MRPS18A, FLRT2, PPIP5K2, KLF6, HMGXB3, PIAS3, FNDC5, MARK3, TG, APOB, SYT17, BRWD1, SFR1, SVIL, DCLRE1A, ZFYVE16, MAGEC1, DLEC1, PRP4K, NPW, KMT2B, TRARG1, DSP, PDE1C, SFMBT1, SH3GL2, CD163, NEK9, TRO, NCF1, ACSM2B, MAP1B, DGKZ, SAXO6, UBAC2, SNED1, TBX15, LETM2, PIP5K1A, SLC4A1AP, LIAS, THRAP3, MTBP, CEMIP2, FLRT3, SALL1, PRL, AK9, LIPE, THAP5, WDTC1, HNF4A, PDZRN3, PCLO, RASAL2, CASKIN1, SELENOS, ZFR, FGF12, DPP6, PRPF31, SYNGAP1, SFMBT2, ASH1L, MUC7, PDE4DIP, PDE1B, NFIB, POU2F3, FXR2, MLXIPL, PRR14L, PPP1R42, CCDC106, FIMP1, OFD1, PLCE1, ARHGEF12, RSL1D1
